Paper: PMC9266899
Gene lists read by software from the paper's tables and supplementary files (Rummagene). Names were converted to human gene symbols, whatever the organism studied; row order is not kept.

Column: ijms-23-07014.nxml--Unnamed_1
Caption: targets and glycogenolysis/glycogenesis. Using these strategies, 11 proteins related to glycogenolysis/glycogenesis pathways were mapped (**Table 2**)  List of 11 exclusively identified kinases, phosphatases, and associated regulator proteins reported to be upstream effectors in each proteome and their correspondingly mapped targets, followed by downstream signaling involved in glycogenesis and glycogenolysisUpstream EffectorDUSP3MAPK14PTPAENSAPRRC1ARFGEF2SGK2MAPK1ATMPPP2R1BPPP1CB
Genes (11): ARFGEF2, ATM, DUSP3, ENSA, MAPK1, MAPK14, PPP1CB, PPP2R1B, PRRC1, PTPA, SGK2
